Paper: PMC4712141
Source: Rummagene, which extracts columns of genes from supplementary tables. Genes are given as human symbols even where the study used another organism, and not in the table's order.

Column: ppat.1005370.s002.docx-0-Primer
Caption: we attempted to knock out pp1 in P. berghei erythrocytic schizonts (S1 Fig and **S1 Table**)  Primers.(DOCX)  Click here for additional data file
Genes (8): BAG6 C2 C3 C4A C6orf47 PRB3 SLC10A4 SLC10A7
